Paper: PMC4835825
Source: Rummagene, which extracts columns of genes from supplementary tables. Genes are given as human symbols even where the study used another organism, and not in the table's order.

Column: 12864_2016_2612_MOESM13_ESM.xlsx-Sheet1-Gene
Genes (12): ACSBG1, AXIN1, CDH11, CDH5, CDH8, FOXG1, IFIH1, LY75, RACGAP1, RASSF6, TRAP1, TRIM27

Column: 12864_2016_2612_MOESM4_ESM.xlsx-Sheet1-Associated_Gene_Name
Genes (147): AAMP, ABCB6, ACSBG1, ADCY5, ANKZF1, ARHGDIG, ARHGEF1, ARPC2, ASIC4, ATG9A, AXIN1, BCS1L, BIN1, BRD2, C16orf96, C4A, CATIP, CCDC14, CDH11, CDH5, CDH8, CDK5R2, CEP55, CFAP65, CLASP1, CLCN7, CNOT9, CNTNAP5, COBLL1, CREBBP, CRYBA2, CSRNP3, CTDSP1, CYP21A2, CYP27A1, CYP27C1, DES, DNAJB2, DNASE1, DNPEP, DPP4, EAF2, ECI1, EPB41L5, EPHA5, ERCC3, FAM234A, FAP, FEV, FGA, FIGN, FOXG1, GALNT3, GCG, GLB1L, GLI2, GMPPA, GRB14, GYPC, HACD2, HLA-DMA, HMOX2, HSPBAP1, IFIH1, IGFBP2, IGFBP5, IHH, IL4I1, INHA, INHBB, INTS15, IQCB1, ITGB6, KCNH7, LUC7L, LY75, LZTR1, MAP3K2, MGRN1, MRAS, MYLK, MYO10, NAA60, NHEJ1, NIFK, NUDT16L1, OBSL1, PDIA2, PDIA5, PECR, PLA2R1, PLCD4, PNKD, PRKAG3, PSMD14, PTPN4, PTPRN, RACGAP1, RACK1, RALB, RASSF6, RBMS1, RETREG2, RGS11, RNF25, RPL37A, RUFY4, SCN1A, SCN2A, SCN3A, SCN9A, SEC22A, SEMA5B, SLC11A1, SLC15A2, SLC23A3, SLC38A11, SLC49A4, SLC4A10, SLC4A3, SLX4, SMARCAL1, SPEG, STK11IP, STK16, STK36, TANK, TAP1, TAP2, TAPBP, TBR1, TFCP2L1, TMBIM1, TMEM169, TMEM177, TRAP1, TSN, TTC21B, TTLL4, TUBA4A, UBALD1, USP37, VIL1, XRCC5, ZFAND2B, ZNF142, ZNF692
